Paper: PMC13815992
Gene lists read by software from the paper's tables and supplementary files (Rummagene). Names were converted to human gene symbols, whatever the organism studied; row order is not kept.

Column: v1.xml-Table_1-Gene
Genes (26): MET CTNNB1 FGFR1 EGFR ERBB2 RET FGFR4 STK11 KEAP1 IDH2 ALK PTEN TP53 NTRK3 FGFR2 MAP2K1 NRAS KRAS ROS1 BRAF NTRK2 NTRK1 FGFR3 IDH1 HRAS PIK3CA
